Paper: PMC12784493
Source: Rummagene, which extracts columns of genes from supplementary tables. Genes are given as human symbols even where the study used another organism, and not in the table's order.

Column: 12711_2025_Article_1023.nxml-Table_2-Lead_SNP
Genes (6): JDP2, AREL1, MRAP2, JPH4, SIPA1L1, RGS6

Column: 12711_2025_1023_MOESM4_ESM.xlsx-sig_LMP_TWAS-Unnamed_1
Genes (13): SLC51B, PMAIP1, MAN2B2, CFAP95, MARCHF5, ATP8B1, PIGN, ALPK2, ZWILCH, ANKRD44, NFATC1, DCT, CALML4

Column: 12711_2025_1023_MOESM4_ESM.xlsx-sig_BP_TWAS-Unnamed_1
Genes (11): SPATS2, VMP1, PGM3, MRPS28, SLC6A2, ATP6V0D2, OOEP, RIMS1, GJA9, CYB5R4, EFR3A

Column: 12711_2025_1023_MOESM4_ESM.xlsx-sig_NR_TWAS-Unnamed_1
Genes (72): IFI6, SLC8A3, NRXN3, RGS6, HEATR4, ISCA2, TGFB3, MIDEAS, FCF1, COX16, ESCO1, ACTN1, ALKBH1, RDH12, DLST, NUMB, SLC12A6, SNW1, SLC10A1, AVEN, ZFYVE1, RPS6KL1, YLPM1, PALS1, VIPAS39, EIF2B2, AHSA1, DCAF5, COQ6, ING5, ZFHX2, ANKEF1, NRL, PSEN1, ABCD4, PIGH, ZNF410, NFATC4, SIPA1L1, ERG28, PLEKHD1, NOXRED1, EDDM3B, TMED10, GSTZ1, ACOT4, PAPLN, FAM161B, SLC16A13, PCNX1, ENTPD5, GPATCH2L, ALDH6A1, CCNB1IP1, NPC2, PEX11A, BRWD1, SMOC1, SUSD6, TTC9, ERH, SPTLC2, AKAP5, MLH3, FOS, CIPC, DPF3, COX4I2, FXR2, ADCK1, LTBP2, NEK9
